Paper: PMC10897389
Source: Rummagene, which extracts columns of genes from supplementary tables. Genes are given as human symbols even where the study used another organism, and not in the table's order.

Column: 44318_2023_16_MOESM3_ESM.xlsx-Table_EV2-gene; 44318_2023_16_MOESM8_ESM.xlsx-Dataset_EV2-gene
Genes (206): ANO1, AQP1, AQP10, AQP2, AQP3, AQP4, AQP5, AQP6, AQP7, AQP9, ASIC1, ASIC2, ASIC3, CACNA1A, CACNA1B, CACNA1D, CACNA1E, CACNA1F, CACNA1G, CACNA1H, CACNA1I, CATSPER1, CATSPER2, CFTR, CHRNA1, CHRNA10, CHRNA2, CHRNA3, CHRNA4, CHRNA5, CHRNA6, CHRNA7, CHRNA9, CHRNB1, CHRNB2, CHRNB4, CHRND, CHRNE, CLCN1, CLCN2, CLCN4, CLCN5, CLCN7, CLCNKA, CLCNKB, CNGA1, CNGA3, CNGA4, CNGB1, CNGB3, GABRA1, GABRA2, GABRA3, GABRA4, GABRA5, GABRB1, GABRB3, GABRD, GABRE, GABRG1, GABRG2, GABRG3, GABRP, GABRQ, GABRR1, GABRR2, GABRR3, GJA1, GJA3, GJA9, GJB1, GJB2, GJB3, GJB5, GJB6, GJB7, GJC1, GJC3, GJD3, GLRA2, GLRA3, GRIA1, GRIA2, GRIA3, GRIA4, GRID2, GRIK2, GRIK3, GRIK4, GRIK5, GRIN1, GRIN2A, GRIN2B, GRIN2C, GRIN2D, GRIN3A, GRIN3B, HCN1, HCN2, HCN4, HTR3A, HTR3C, HVCN1, ITPR2, ITPR3, KCNA1, KCNA2, KCNA3, KCNA5, KCNA6, KCNA7, KCNB1, KCNB2, KCNC1, KCNC2, KCNC3, KCND2, KCND3, KCNF1, KCNG1, KCNG2, KCNG3, KCNH1, KCNH2, KCNH3, KCNH4, KCNH8, KCNJ10, KCNJ11, KCNJ13, KCNJ14, KCNJ15, KCNJ16, KCNJ2, KCNJ3, KCNJ4, KCNJ5, KCNJ6, KCNK1, KCNK10, KCNK12, KCNK13, KCNK15, KCNK17, KCNK2, KCNK3, KCNK4, KCNK5, KCNK6, KCNK7, KCNK9, KCNMA1, KCNN2, KCNN4, KCNQ1, KCNQ2, KCNQ3, KCNQ4, KCNQ5, KCNS1, KCNS3, KCNT1, KCNV1, MCOLN2, MIP, NALCN, ORAI3, P2RX1, P2RX2, P2RX5, P2RX6, PANX1, PANX2, PANX3, PIEZO1, PIEZO2, PKD2L1, PKD2L2, RYR1, RYR2, RYR3, SCN11A, SCN2A, SCN3A, SCN4A, SCN5A, SCN8A, SCN9A, SCNN1A, SCNN1B, SCNN1D, TPCN1, TPCN2, TRPA1, TRPC3, TRPC4, TRPC7, TRPM1, TRPM2, TRPM4, TRPM6, TRPM8, TRPV2, TRPV3, TRPV4, ZACN

Column: 44318_2023_16_MOESM6_ESM.xlsx-Table_EV5-protein_a
Genes (58): AKT1, ANLN, APOE, ARPC2, AURKA, BMPR2, CAMK1D, CDC20, CFL1, CTTN, CYFIP1, DAB1, DAG1, DCC, DPYSL3, ENC1, EPHA3, EPHA7, EPHB2, FLRT3, FN1, HAP1, HSPA5, HTT, ITSN2, KDM1A, KIF5B, LIMK1, LRRC4C, MAP2, MAPT, NDN, NEDD4, NEFL, NFE2L2, NGFR, PACSIN1, PAK3, PIK3R1, PLA2G10, PLXNB1, PPFIA2, PRKCZ, PTCH1, PTPRD, RAC1, SDC2, SEMA6A, SNAP25, SYNGAP1, TGFBR1, TIAM1, TSC1, TUBB3, ULK1, VLDLR, YAP1, YWHAH

Column: 44318_2023_16_MOESM6_ESM.xlsx-Table_EV5-protein_B
Genes (79): AKT1, ANLN, ARHGEF7, BDNF, BMPR1B, CAMK1, CAMK1D, CCDC88A, CDC20, CFL1, CORO1C, CPAP, CRKL, CRTC1, CTTN, DAG1, DBN1, DPYSL5, ENAH, EPHA3, EPHA7, ETV1, EXT1, EZH2, GATA3, HSPA5, HTT, ID1, KANK1, KIF5A, KIF5C, LAMA2, LIMK1, MAP2, MAPT, MBP, NEDD4, NEFL, NEXN, NFE2L2, NGFR, NR2E1, NTN1, NTNG1, NTRK1, OCLN, PACSIN1, PAK3, PIK3R1, PLA2G10, POU3F2, PRKCQ, PRKCZ, PTCH1, PTPRD, PTPRF, PTPRS, RAC1, RAP2A, RND2, RREB1, SEMA3C, SEMA6A, SNAP25, SYT1, TGFBR1, TIAM1, TMEM108, TNIK, TSC1, TUBB3, ULK1, UNC5B, VEGFA, VLDLR, WASF2, WNT5A, YAP1, YWHAH

Column: 44318_2023_16_MOESM7_ESM.xlsx-Dataset_EV1-Target_abbreviated_name
Genes (14): KCNK1, KCNK10, KCNK12, KCNK13, KCNK15, KCNK16, KCNK17, KCNK18, KCNK2, KCNK3, KCNK4, KCNK5, KCNK6, KCNK9

Column: 44318_2023_16_MOESM7_ESM.xlsx-Dataset_EV1-symbol
Genes (276): ANO1, AQP1, AQP10, AQP11, AQP2, AQP3, AQP4, AQP5, AQP6, AQP7, AQP8, AQP9, ASIC1, ASIC2, ASIC3, CACNA1A, CACNA1B, CACNA1C, CACNA1D, CACNA1E, CACNA1F, CACNA1G, CACNA1H, CACNA1I, CACNA1S, CATSPER1, CATSPER2, CATSPER3, CATSPER4, CFTR, CHRNA1, CHRNA10, CHRNA2, CHRNA3, CHRNA4, CHRNA5, CHRNA6, CHRNA7, CHRNA9, CHRNB1, CHRNB2, CHRNB3, CHRNB4, CHRND, CHRNE, CHRNG, CLCN1, CLCN2, CLCN3, CLCN4, CLCN5, CLCN6, CLCN7, CLCNKA, CLCNKB, CNGA1, CNGA2, CNGA3, CNGA4, CNGB1, CNGB3, GABRA1, GABRA2, GABRA3, GABRA4, GABRA5, GABRA6, GABRB1, GABRB2, GABRB3, GABRD, GABRE, GABRG1, GABRG2, GABRG3, GABRP, GABRQ, GABRR1, GABRR2, GABRR3, GJA1, GJA10, GJA3, GJA4, GJA5, GJA8, GJA9, GJB1, GJB2, GJB3, GJB4, GJB5, GJB6, GJB7, GJC1, GJC2, GJC3, GJD2, GJD3, GJD4, GLRA1, GLRA2, GLRA3, GLRB, GRIA1, GRIA2, GRIA3, GRIA4, GRID1, GRID2, GRIK1, GRIK2, GRIK3, GRIK4, GRIK5, GRIN1, GRIN2A, GRIN2B, GRIN2C, GRIN2D, GRIN3A, GRIN3B, HCN1, HCN2, HCN3, HCN4, HTR3A, HTR3B, HTR3C, HTR3D, HTR3E, HVCN1, ITPR1, ITPR2, ITPR3, KCNA1, KCNA10, KCNA2, KCNA3, KCNA4, KCNA5, KCNA6, KCNA7, KCNB1, KCNB2, KCNC1, KCNC2, KCNC3, KCNC4, KCND1, KCND2, KCND3, KCNF1, KCNG1, KCNG2, KCNG3, KCNG4, KCNH1, KCNH2, KCNH3, KCNH4, KCNH5, KCNH6, KCNH7, KCNH8, KCNJ1, KCNJ10, KCNJ11, KCNJ12, KCNJ13, KCNJ14, KCNJ15, KCNJ16, KCNJ2, KCNJ3, KCNJ4, KCNJ5, KCNJ6, KCNJ8, KCNJ9, KCNK1, KCNK10, KCNK12, KCNK13, KCNK15, KCNK16, KCNK17, KCNK18, KCNK2, KCNK3, KCNK4, KCNK5, KCNK6, KCNK7, KCNK9, KCNMA1, KCNN1, KCNN2, KCNN3, KCNN4, KCNQ1, KCNQ2, KCNQ3, KCNQ4, KCNQ5, KCNS1, KCNS2, KCNS3, KCNT1, KCNT2, KCNU1, KCNV1, KCNV2, MCOLN1, MCOLN2, MCOLN3, MIP, NALCN, ORAI1, ORAI2, ORAI3, P2RX1, P2RX2, P2RX3, P2RX4, P2RX5, P2RX6, P2RX7, PANX1, PANX2, PANX3, PIEZO1, PIEZO2, PKD2, PKD2L1, PKD2L2, RYR1, RYR2, RYR3, SCN10A, SCN11A, SCN1A, SCN2A, SCN3A, SCN4A, SCN5A, SCN8A, SCN9A, SCNN1A, SCNN1B, SCNN1D, SCNN1G, TPCN1, TPCN2, TRPA1, TRPC1, TRPC3, TRPC4, TRPC5, TRPC6, TRPC7, TRPM1, TRPM2, TRPM3, TRPM4, TRPM5, TRPM6, TRPM7, TRPM8, TRPV1, TRPV2, TRPV3, TRPV4, TRPV5, TRPV6, ZACN
